Source: Rummagene, which extracts columns of genes from supplementary tables. Genes are given as human symbols even where the study used another organism, and not in the table's order.

Genes (5): OCLN, IL10, TJP1, GAPDH, MUC2
Column: 41598_2023_50852_MOESM1_ESM.docx-0-Gene
Caption: and 260/230 ratios were determined using NanoDrop-2000 (Thermo Fisher Scientific). cDNA were prepared from **1**  Supplementary Information

Paper: PMC10781708
